Paper: PMC8339716 (part 2 of 2)
Gene lists read by software from the paper's tables and supplementary files (Rummagene). Names were converted to human gene symbols, whatever the organism studied; row order is not kept.

Column: EMBR-22-e51902-s001.xlsx-SaintExpressResults-PreyGene
Caption: for V5‐BirA*‐AURKA and four biological replicates for V5‐BirA* were analyzed by mass spectrometry (Dataset **EV1**)  Dataset EV1  Click here for additional data file
Genes (1539): OSTF1 KRT82 PAK3 U2SURP BRD4 CIRSR KEAP1 AHNAK2 KRT6B MBIP DRG1 SNW1 RPS14 RPLP2 RGPD2 ANKHD1 JUP FAM171A1 PACSIN2 DNTTIP2 GTPBP4 FAM50A DYNC1LI1 BBX MAP7 PYM1 TJP1 TOM1 RAPH1 MLX LZIC LSG1 H2AC12 ABCF1 EIF2A CAAP1 AFDN PFDN2 SPART KRT84 HABP4 AFF1 TRIM24 PXN UBE2N SYNCRIP EEF2 PGAM1 KIZ LTV1 CCNB1 BOD1L1 ZNF830 NIFK CDK11B KRR1 IFT57 AATF SRFBP1 BAG3 RPL36 RBM11 ELF2 NDRG1 ABCF2 API5 CHMP4B BRCA2 NCKAP5L PCBP2 ZCCHC8 NUDT5 MED1 PCNT NUP133 H1-3 PABPC4 ATP5F1B TACC1 LASP1 CCDC14 ARL6IP5 RPS15 JMJD1C HDGF AXDND1 CANX WIZ TMOD1 PRP4K PPP1R13B RAN CEP95 KRT27 IFT74 ADNP MAGI1 INCENP AKAP1 CCT8 HDGFL2 VAPA GPRASP2 SWAP70 IGF2BP3 COIL PPIA ZC3H14 SSX2IP CCDC43 FAM32A RANBP2 ZNF512B RPL17 CACTIN SIPA1L2 CENPE HSPA8 FUBP3 TNRC6A HNRNPA2B1 SHB CXADR SNRPD2 HNRNPK G3BP1 CDK5RAP3 HIP1 EEF1A1 MPRIP TOMM40 WDR44 KRT16 HMMR H2AC14 NBPF10 VAMP3 LSM14A EIF4G2 GTSF1 LSM14B KHDRBS1 JPT2 KRI1 KRT80 LMTK2 SYNRG SMTN DSC1 EMSY IST1 ACTB ACIN1 BAZ1B RPL32 SPECC1L YLPM1 ABLIM1 NCOR2 NUFIP2 SUGT1 MAGED1 FOXO1 CALR STRN3 UTRN ATG3 NHSL3 TCHP RNF10 VPS72 FAM120A PPIG ZNF592 SRCIN1 ASPM PRSS1 SNRPA1 TATDN2 NVL CPAP SCYL3 CFAP36 MYBBP1A ZC3H15 ZNF318 ADAR PPP1R2 ARMCX3 RPS4X NACA HSPA2 SGO2 SUGP1 CCDC50 GPATCH1 SLAIN1 NAP1L1 PDS5A PARK7 CSDE1 STAM2 CHERP SOX8 PCMT1 RBM33 GGCT NHP2 ITSN1 MYL6 CNBP KRT15 CUX1 POM121C ANXA1 SQSTM1 EIF5B POLR2M RAB11FIP5 RPL18 STIM1 CWF19L2 RC3H1 EPRS1 HMGB2 RBBP8 MIA3 MAPRE2 PEX5 SIPA1L3 SOD1 CSTF2 SRSF7 CGN LIMCH1 VCL DDX6 H2BC3 H2BC13 CLIP1 DAB2 HSPD1 SYNJ1 RPRD2 RPS3 FIP1L1 PPIB CORO1B LLPH RBM26 AZGP1 PDE4DIP PDLIM3 OTUD4 SLAIN2 SCAF4 NME2 CRACD DNAJC8 MRPL12 RPS19 EHMT2 TP53 LEMD3 SCARF2 SMG7 RPS13 ARL6IP4 TARDBP DNAJC2 NONO RSRC2 NUP214 WBP11 CEP290 FNBP4 ZNF598 EIF3G ATXN2 MTUS1 H2AZ1 TACC3 ZNF638 UBXN7 KRT71 RTN1 HNRNPC DEK SMARCE1 RBM20 RCOR1 PCSK5 PRPF3 NES CLASP1 KRT34 PPM1G DHX29 KNSTRN TFIP11 EIF1AY MAGI2 EFTUD2 H2AZ2 PDCD5 CEP44 URI1 CTTNBP2NL STMN1 NDUFS1 EDC4 STX7 KRT8 PML TJP2 ZFR TPD52 U2AF2 BAZ1A GOLGA5 NOTCH1 NHERF1 CCSER2 AKAP12 NCBP3 ECE2 CAMSAP3 NUP98 ZNF609 DDX5 PDAP1 RPL23 BUD13 STRN SENP2 HGS HBS1L TTC4 HEXIM1 PLIN3 ALB CD2BP2 CEP63 KRT7 WAPL DLD CDK12 CDCA5 PHGDH GOLGA3 PALM SNAP29 POC1B TFAP2A DLGAP5 MTDH RPS20 FAM117B DDX21 ZNF746 CCNT1 G3BP2 SMG6 SLC25A6 AKAP13 AAMDC CEP295 CAMSAP2 TSNAX KPNA2 SRRM2 SH3GLB1 NCAPH ZCCHC7 SRP68 ATP5F1A CDCA2 SRSF1 SFPQ RPL19 HMG20A KIAA1328 LIN54 R3HCC1L GABPA SDAD1 VCPIP1 HNRNPA1 ZNF428 EFHD1 HSPB1 MAVS NASP ATRX KRT17 CKAP4 KRT33A DSN1 XRN1 KRT38 HMOX1 PAF1 RUVBL1 TCERG1 EIF1AX RGPD1 PPP1R12A NSRP1 SON BACH1 NOP2 JPT1 NEFM AFG3L2 ZCCHC3 CCNK PRPF38B TXN NCOR1 PGK1 PAXBP1 ELOA SPECC1 ZRANB2 NIBAN2 IGF2R PKP4 PJA1 PAGR1 SPEN APC EPB41L2 CEP152 CAST ITGB1 TADA3 CYCS PJA2 ABCD3 CITED1 NAP1L4 RBMS2 AMOTL1 WTAP PRPF40A ARFIP1 SRSF11 KRT3 SNX2 CARMIL2 IBTK SRGAP2 RANBP1 SERPINB12 SDE2 UTP3 CCNA2 CASP8AP2 SMARCC2 NBPF15 MACF1 TXNL1 NUMBL RPL35A KIAA0586 CHD7 SUMO2 XIAP RTN3 SNRPD1 LAMTOR1 HNRNPL ZPR1 GLO1 SPAG9 KRT19 CDV3 GTF2B FOXO3 KIDINS220 KMT2D MAP1B YY1AP1 ESF1 TUBA1C YTHDF2 CTTN RNF214 NUCLEOLIN CWC27 GATAD2A SCAF1 MYCBP2 ARFIP2 CCDC15 WDR62 UIMC1 NUDC COMMD8 KRTAP11-1 TMPO KIAA1549 FSIP2 MYL6B NEBL ZNF703 CCDC174 GAPDH S100A8 PPID AVEN ZNF503 ZC3H7A TAF1 MITF GEMIN5 SPDL1 HRNR MYSM1 IGF2BP2 PHAX SAP30BP SSB NUCB1 PCCA ARPIN DIDO1 SOX9 ZNHIT6 KRT79 EHD3 NMT1 CDC42EP2 ZYX CDK11A YTHDC2 RHPN2 MYH15 RPS9 H3-4 GPATCH8 CDC42EP1 RPL24 CSPP1 CPSF6 MFAP1 UQCRC2 NELFA GON4L FLNA BICD2 RPL3 CEP72 HNRNPF KLC1 TPD52L1 DKC1 BEND3 CCDC47 ATP5PD GTSE1 MMGT1 PPP6R1 RPL15 HNRNPD RTCB CCDC97 MTHFD1 USP10 RPS6KC1 CEP97 SCML2 RPL13A TP53BP2 HPRT1 INTS11 PSME3 RPL28 GPKOW ESS2 PRDX1 MDC1 AKAP8 ZMYND8 WWOX GAB1 GLE1 SGO1 GNL3 MAP1A KRT73 AHCTF1 LIMA1 GARRE1 PINX1 TFEB WIPF2 CBX1 EIF5A HMGB1 KIAA0232 TOMM34 PLRG1 BSDC1 CD2AP AK2 ANKLE2 NUP205 ARHGEF12 POM121 MYL12B RAI14 SRP54 KPLCE NUMB HMGB3 CDCA8 GKAP1 SAMD4B DDX3X WAC SF3B1 HNRNPU TAF9 CCDC124 CHP1 RPL7A PDCD4 PLEKHA5 DHX36 H1-10 NUP88 ASCC2 EIF5 GPBP1 CCDC66 TEX9 PALS1 HIVEP1 SH3D19 PSPC1 TNRC6B XRCC1 TUBB3 RFC1 CAMLG PCM1 TOX4 UBAP2 NOP58 EIF4G1 PRRC2C EEF1B2 TMEM131 NOL8 XRCC6 PRCC TPM4 CIAPIN1 SRPK2 MKI67 UBC FARSB LDHA ZC3H4 CRTC1 POLDIP3 AXIN1 RRBP1 DFFA RNPS1 ANLN CIRBP THOC7 PCLO JCAD ARID4B ACAD9 TAF15 CRTC3 GCN1 TRIP4 PSMD4 EFHD2 DDX17 RPL4 SLC6A15 GOT2 CALD1 SMARCA5 GORASP2 FAM193B TDRD3 AFF4 CAPRIN1 UBTF SNRNP70 RPS27 CBL MAPT WASHC2C PPP1R10 PHRF1 PCNP RBMXL1 VBP1 ZC2HC1A GTF2F1 KPRP SNRPB KIF23 YTHDF3 ZSCAN21 HNRNPH1 DLG5 PEX14 TCF12 HLA-A PPFIBP1 PUS7 ANKRD17 CNTROB RABEP1 RSL1D1 STK24 SUB1 ARHGAP21 HDDC2 HDLBP CEP85 PSRC1 NOP56 EDC3 CEP131 GIGYF1 C2CD3 MBD3 HAUS6 VDAC1 H2BC26 HNRNPM ZMAT2 MAP7D3 PKM HNRNPA3 SF1 PTGES3 ERCC5 CCDC171 PKP2 CHAMP1 SNX5 PRDX6 PPIL4 YEATS2 MAZ NRBF2 YBX3 CHMP2B DDX27 RACGAP1 VRK2 ANK2 KNOP1 PDIA4 MRE11 DLG1 GLUD1 KRT76 DACH1 STIP1 HSPE1 HSPA4 KRT9 BCLAF1 EIF4E2 LARP4 CAT KRT4 NSD1 PLS3 CALU DDX10 RBM4 ARID3B USP36 RPL14 PRDX4 UBB PGAM5 EPS15 SYAP1 DDX1 P4HB RBM34 SF3B2 STAU1 ZHX3 C1orf35 PPP6R3 RPL34 BICRA VDAC3 MAP7D1 CWC25 KRT13 PICALM TPR PHF10 RAD21 POU2F1 MICALL1 RPL30 RPSA SUGP2 HSP90AA1 EIF3J CNTRL RPS17 RAI1 NECTIN3 VAPB PDIA3 PIH1D1 CTIF CCDC6 H2BC21 TAF6 FTSJ3 DDX39B R3HDM1 PARP1 SP1 COX5A STX8 ZBTB33 NUP62 TBCA EIF2S2 ATG2B ZKSCAN4 RRP1B HSF2 MGA ST13 KIAA1191 UBA1 RPS27L KLC2 NECTIN2 CEBPZ NIPBL NIN RPS27A TCF20 TLN1 ERC1 QKI NHSL1 PNISR SAFB2 PUM1 SMNDC1 SKA3 CEP192 COBLL1 ALDH3A2 RPS23 GTF2E2 GPALPP1 XAB2 GTF2A1 GPATCH4 MUC16 EPN1 CNOT1 PELP1 XRCC5 PEBP1 CWC22 RBM39 CRKL POC5 ANP32B H2BC9 TP53BP1 MYL9 NME1 SLC7A6OS SCRIB USP16 MPHOSPH10 RBSN GZF1 RBM10 ENO1 TOMM22 PDLIM1 DSP PAK2 SNRPN ITPR2 PEAK1 UTP14A FLYWCH2 FKBP3 DVL2 RPAP3 SERBP1 DEPDC1B RPL36A OBI1 DDX39A RTN4 ZC3H13 ANXA2 DIAPH3 GPBP1L1 RBM17 SFSWAP ODF2 SORBS1 LUZP1 RELL1 UBAP2L SND1 TUBB ELOC DNAJB1 BCAS2 FUBP1 PCF11 KRT33B PASK DUT NUP42 BTF3L4 NKTR TXLNG CEP170 ZNF24 NPM1 CTNNB1 TCOF1 PATL1 NCOA6 RNF114 SART1 CEP350 CEP128 ZNF280C RPS10 ROBO1 KRT36 SH3PXD2B EBNA1BP2 RPL29 PPP6R2 DCTPP1 STX12 CCDC88A WASHC2A TTC1 KRT14 PPP1R9B GLOD4 RUFY1 H2BC14 HMOX2 KTN1 YAP1 FAM13A ZDBF2 ILF3 RRP15 UBE2L3 SRRM1 PDLIM4 SPC24 ALYREF RPLP0 GJA1 SLTM TCEA1 ERBIN SLC1A5 SCAMP1 CEP162 C1QBP JUN CDC42EP4 CTNNA1 HCFC1 DNAAF2 TXLNA SECISBP2 CCDC144A LIMD1 PIP ATXN2L NPAT NOC3L BUD31 MATR3 CENPC PRPF18 NUP153 TPM3 NCOA2 CWC15 LRCH1 DBN1 KRT5 RSBN1L ARFGAP1 DHX9 CDK13 AP1AR SNX9 DICER1 EPB41L3 ERP29 LARP4B SARNP RPS21 BAZ2A NFATC2IP DDX42 FARSA ANXA5 CCDC138 RPS6 NDC80 UBN2 CDC37 CFL1 RACK1 PRIM2 ENAH TMF1 PALM2AKAP2 PCDH7 BIN1 CCDC12 CPD FXR2 SPAG7 KRT10 RSF1 LARP1B H2BC18 GTF2E1 CRK NUSAP1 FEN1 HSPA6 CEP55 PRKRIP1 BAIAP2 BRCA1 PRRC2A BCOR TOP2A KIAA1217 KNL1 BRD3 CFDP1 RARS1 RBM14 PPP1R12C ZNF281 LUC7L3 RAD51AP1 GMEB2 PKP1 FAM171A2 SRSF9 STXBP4 CETN2 TPX2 NBPF20 CKAP5 RRS1 HNRNPH3 EIF4A1 HP1BP3 MYH10 TPD52L2 MICAL3 PTPN13 NAV1 CNN3 APBB1 SMC3 SF3A1 FASN TANK NUCKS1 KRT86 ZC3H11A FAM171B FAAP20 DOK7 CASC3 DSC2 ARGLU1 FOXJ3 H2AC6 ACACA PITX1 ANKRD26 SLC4A1AP AGTPBP1 TPI1 VIM MED27 RBM4B SREK1 CCP110 GCFC2 IK CEP43 RNF169 MAX MOB1B CDK5RAP2 SUPT20H PDLIM5 PC AFTPH NOTCH2 PNN CPNE3 CUEDC2 SLC3A2 LARP1 MAP9 NDE1 RPL13 CLSPN ATAD2B CEP170B OFD1 KRT85 KRT31 KRT75 LRBA EIF2B2 AURKA KIF2A KRT2 RPL27 SLX9 SETD2 AMPH BSG TBKBP1 ZBTB10 H2AJ GINS4 PUM2 EDF1 HSP90B1 CNPY2 MRTFB CSTF2T ABCE1 YWHAB WDR33 DGCR8 RANBP3 AAK1 ZC3H18 GIGYF2 IQCB1 TTK ZNF148 CDC5L LYPLA2 MAP4 PDIA6 SAFB LIAT1 HNRNPR CKB PEX19 STX10 TRIM27 NELFE EWSR1 DCD CEP164 TMOD3 HSD17B4 GPRIN1 RPS15A PFDN5 PATJ UNK KRT77 FUS CCDC85C ATP5PB HSBP1 BRAP IGBP1 HNRNPAB FLNB YBX1 GSDMA SPICE1 PGK2 TFE3 LUC7L H2BC17 YTHDF1 RPL6 SRSF6 SRRT RBM25 MOB1A NBPF14 MIF KIF4A CCDC9 SLC25A5 CLIC1 SOD2 STAU2 LUC7L2 RGPD4 DSG2 CROCC SPTY2D1 KRT1 CHAF1A PDCL CDH2 PABIR2 CBX3 SPAG5 OCLN DCP1B RPAP2 EPHA2 WASF2 CCDC77 PQBP1 CLASP2 PPP1R9A LRRFIP1 LMO7 RPL5 ENTR1 VDAC2 RPL36AL FAM107B RBMX TOP2B EIF4G3 MRTFA NAF1 SRPK1 CAMSAP1 PLEKHA7 RPS3A UFD1 YWHAZ UBFD1 MCCC1 HYOU1 TBC1D31 SH3BP5L CCDC86 RFX5 SNAP23 SPTBN1 EIF4B NOP14 THRAP3 CCDC28A PSIP1 DSG1 UPF3B JPH1 FKBP15 HSP90AB1 RPL7 MAP7D2 H1-0 GOLGB1 IRS4 RANGAP1 SPATS2 DEAF1 ORC2 COPG2 MYH9 ANKRD11 MARCKSL1 USP28 ITPRID2 TAF9B TTN DNAJC7 S100A11 N4BP2 LRRC59 BRD9 SYNE1 PGRMC2 FLG2 REPS1 FMR1 TFG CASP14 KHSRP ZBTB21 ISY1 PLS1 ZFYVE16 BRIP1 EHD1 PCBP1 BRD2 NEK1 PRSS3 TASOR2 SF3A3 TGM1 RPS2 RIF1 DCP1A KIRREL1 RPS26 ERH DAZAP1 AMOT SLU7 WBP4 KPNB1 SH3GL1 RPL11 PABPC1 BIRC6 TNIP1 RPS16 TRIM28 TOM1L2 PRRC2B PA2G4 CNN2 SRP72 KRT6A EXOSC9 SCAPER EHBP1 RBBP6 CALML5 SURF6 AURKB KIAA0319L CHD4 SLBP ACTG1 SNX1 EEF1D BTF3 RBM6 ZNF512 SET PRKDC RBMS1 CENPF EMD TUBA1A SNRPC EIF4ENIF1 RBM27 LZTS2 CLINT1 CHD8 ZZZ3 MYBL2 MARCKS GTF2F2 PRR14L PHF3 CNOT12 KIAA1671 MAPRE1 DDX46 N4BP1 SRSF2 HAUS8 ASCC3 ALMS1 TOR1AIP1 TGM3 ZCCHC17 TAF7 PPP1R18 SCN10A LEO1 HNRNPDL CACUL1 RSRC1 RPL18A DBNL SPTAN1 PES1 GAPVD1 MCM10 NEDD1 NUP35 SYNJ2 BLM GNL2 NFRKB DDRGK1 FAM193A SNCAIP EPB41 FCHSD2 UBA52 STAM SUMO1 ECD CDCA3 RNF113A BASP1 GGA3 PPP2R5D HSPA5 ZNF106 RPL12 NOLC1 PPHLN1 RPL23A SIRT1 PRKAR1B TUBA1B AHNAK ARID1A SRSF3 KRT37 RPS12 BMP2K H2BC15 NAT10 RPL8 NEB SCAF11 CHMP5 CKAP2 TKT PAIP1 ICE2 R3HDM2 CCDC137 CIZ1 TACC2 KRT83 NOP16 GATAD2B SNCA FAM114A2 RPS25 RPS8 PSME3IP1 EIF4H PHACTR4 NCK1 CTNND1 RP9 BYSL DST KIAA0753 KMT2A NSFL1C EPN2 EPS15L1 MYL12A SIPA1L1 IGF2BP1 QSER1 RPL27A NEFH LDHB PLEKHG3 FOXC1 CTNNA2 TAGLN2 SHTN1 TUBB4B DENR CLMN MAGED2 CENPT RASSF8 SEC16A RPS18 KRT78 NUMA1 ZC3HAV1 LIN37 EIF3A VAMP2 NKAP SUMO3 ALDOA UBXN1 FXR1 GRB2 DCTN2 KRT6C RGPD8 AGFG1 TASOR IWS1 GTF2I UPF1 DNAJA2 HS1BP3 CEP135 ANP32E H2AC20 NUP50 H1-4 TNRC6C SPATA7 FAM161A DIXDC1 HELZ ARG1 PGRMC1 NOP53 H2BC5 MPHOSPH9

Column: EMBR-22-e51902-s001.xlsx-SaintScore_0_95-PreyGene
Caption: for V5‐BirA*‐AURKA and four biological replicates for V5‐BirA* were analyzed by mass spectrometry (Dataset **EV1**)  Dataset EV1  Click here for additional data file
Genes (435): ANKRD17 RPS3A NUP214 MYBL2 VIM ALMS1 TAF15 CAPRIN1 AMOT HBS1L SNRPA1 IST1 UBAP2 PPP6R3 WBP11 RBM25 CPSF6 RUVBL1 AHCTF1 MAP1B KIRREL1 CNTROB GLE1 APC RPRD2 ENTR1 PRSS1 SRSF6 IK NACA NUMBL STAU1 THRAP3 AHNAK GPRASP2 DLG1 NAV1 TASOR BLM PLEKHA5 LRRC59 MAP7D2 ADAR EIF3G MAP7 DDX46 SF3B2 RPLP2 MYH9 ANKHD1 PATL1 PPP1R13B RPS18 PCNT PSPC1 TJP2 LEMD3 EMD SECISBP2 CCDC47 MTDH LARP4B RAPH1 NOP53 MAP7D3 FXR1 XRCC5 ZDBF2 HMMR DSC2 PCF11 VCPIP1 CASP8AP2 CEP192 CCDC15 NUMA1 GPATCH4 SRP68 SRSF7 BOD1L1 EEF1A1 KMT2A PEX14 MRTFB DDX17 DNTTIP2 NUP153 CCDC50 RPS17 CRKL NONO RANBP3 LARP1 SCAF1 YAP1 TADA3 ZNF318 CSTF2 MIA3 ARHGAP21 NOP14 G3BP1 DNAJB1 RRBP1 FUBP3 CTTN TXLNG FUS SCML2 LARP4 OFD1 TNRC6A NOP56 TUBA1B N4BP2 SF3B1 NUCLEOLIN SNRNP70 SUGP2 MAGI1 LUC7L3 RPS20 HNRNPA2B1 CHD8 TUBB BAZ2A RBM17 HNRNPA1 EPB41 NUMB KNOP1 KIDINS220 DIDO1 RBM33 SART1 NSD1 CCDC124 EDC3 TJP1 GAPVD1 MAP4 UBN2 GTSE1 UTP3 MTUS1 SFPQ TTN TUBA1A ZNF830 RPAP3 MAP1A RBM14 FLNA KIAA1217 MACF1 TOP2A CEP131 CEP55 MED1 NCOA6 CAMSAP2 HIVEP1 DSG2 NAP1L4 LUZP1 RPSA PKP4 CDK12 SRSF3 TP53BP1 DIAPH3 GIGYF2 TP53BP2 RSRC1 CNTRL TCOF1 SPICE1 APBB1 RBM6 ACIN1 SAP30BP UPF1 AURKA ATXN2L FAM193B BCLAF1 UTRN SURF6 SNW1 SRSF1 EIF4ENIF1 AURKB LUC7L2 EIF4B EWSR1 IGF2BP2 HNRNPM SF3A1 KTN1 HNRNPL PYM1 TMPO PPP6R1 ZNF638 PEAK1 OTUD4 NSFL1C RACGAP1 HNRNPR CD2AP PDAP1 ARPIN CALD1 PEX5 ZC3H15 CEP350 PRRC2B YBX1 TDRD3 GATAD2A NKAP RBM10 LIMA1 EEF2 SRRM1 PCBP2 CEP43 YWHAZ FUBP1 TPX2 NPM1 H1-4 TAF7 RBM27 CHD7 CCSER2 NOL8 KMT2D TCHP CLASP1 SYNJ1 PCM1 PPP6R2 AAK1 CKAP5 TFIP11 JMJD1C TUBA1C R3HCC1L SRRM2 HNRNPDL PRRC2A CDC5L CHD4 POLDIP3 HAUS6 DACH1 SMG7 MAVS SPAG5 LARP1B CRK LIN54 SAFB2 FTSJ3 DCP1A SNX9 RPL19 RNF214 CKAP2 SCAPER FLNB NUP98 EIF3A CSDE1 EIF4G1 CNOT12 RPL4 ABLIM1 RPLP0 EIF5 AKAP1 CCDC138 SPAG9 CCP110 HCFC1 EBNA1BP2 CEP97 RRP1B RIF1 FIP1L1 NUFIP2 ZBTB33 GJA1 SERBP1 GOLGB1 FKBP3 SYNCRIP PUM1 MATR3 HNRNPA3 TAF9 KRI1 EPB41L2 NEK1 EDC4 NUP35 TOX4 DDX21 HNRNPK UNK EPB41L3 XAB2 SNAP23 RBM26 ZC3H11A RSRC2 YLPM1 TAF1 DDX39B LTV1 HSP90AB1 PACSIN2 GPATCH1 MDC1 RAI14 IGF2BP1 NOC3L RRS1 NAT10 RANBP2 TNRC6B GNL2 JCAD NPAT GON4L MKI67 C1orf35 NOP58 KIAA0586 ALDH3A2 PCNP TPR RNPS1 CHMP5 TCERG1 ERBIN RANGAP1 MPHOSPH9 ESF1 NASP TRIM28 UBAP2L CBL CEP128 EIF4G2 PATJ AFTPH KIAA1671 PPFIBP1 CHMP2B CEP170 FAM193A HSPA8 SEC16A OBI1 G3BP2 ILF3 SH3D19 SKA3 NUP50 EIF4G3 CSPP1 IRS4 ECD WAPL RPS25 CLINT1 NELFE AFDN HNRNPH1 EPS15L1 PPP1R10 FNBP4 PRRC2C WASHC2A LMO7 CENPF DDX10 KHSRP CGN DST DBN1 ITPRID2 ANKLE2 SRSF11 CACTIN COIL UTP14A U2SURP ALB SLC3A2 BRD4 RPL23A SFSWAP WWOX UPF3B CEP63 USP10 CEBPZ SPEN PCBP1 SON MGA PES1 CEP152 RPL14 ERC1 CTNND1 PNN CKAP4 EPS15 NFRKB ATXN2 BCOR AMOTL1 HNRNPU ARFGAP1 CAAP1 CCDC85C RBBP6 GEMIN5 BAZ1B ARID3B ZC3H14

Column: EMBR-22-e51902-s005.xlsx-Biological_process-Gene_Name
Caption: high‐confidence AURKA interactors based on their “biological process” and “cellular compartment” (Fig 2B; Dataset **EV3**)  Dataset EV3  Click here for additional data file
Genes (184): HNRNPH1 SRSF7 PNN HNRNPU HNRNPA3 RPS20 EIF4G1 SRRM2 XAB2 TPR MAP1A NOP58 CNTRL TUBA1A AFDN PCF11 THRAP3 CBL AMOT CEP131 PACSIN2 ADAR GIGYF2 NUP98 SF3B2 SYNCRIP LRRC59 HNRNPK SFSWAP EIF3G GEMIN5 NUMB TUBB RUVBL1 RBM27 RBM26 HNRNPA2B1 GPATCH1 CEP192 CHMP2B SNX9 SRRM1 TRIM28 EIF4G3 MAP7D2 HNRNPL TFIP11 UPF3B RPS3A SERBP1 CEP152 ECD CNOT12 EPS15L1 HSPA8 PCNT YAP1 CGN IST1 FIP1L1 GAPVD1 NUP214 EIF5 TPX2 SLC3A2 HSPA1A SF3B1 ALMS1 CEP63 DDX17 CAMSAP2 SNRNP70 RBM6 RPS25 CKAP5 RNPS1 ZC3H14 EMD CSTF2 HNRNPM PPFIBP1 CEP43 RPS17 SPEN RANGAP1 PCM1 ATXN2L RSRC1 RBM25 MAP7 RPL19 NUP153 OFD1 SCAF1 SRSF11 SF3A1 PCBP1 YBX1 SFPQ SNRPA1 YWHAZ HNRNPDL CDK12 MDC1 HCFC1 HNRNPA1 PCBP2 CACTIN KHSRP SART1 LIMA1 CLINT1 SRSF3 AURKA CHD4 TUBA1B MAP7D3 KTN1 DBN1 RPL4 ERC1 CDC5L CLASP1 HSP90AB1 CEP97 CNTROB DDX46 RPS18 CHMP5 EIF4B SON BLM CRKL SUGP2 TMPO UBAP2 RPLP2 NUP50 MRTFB DST ACIN1 EIF3A RPL14 CCP110 CTTN AURKB FUS RANBP2 MAP1B NOP56 AHNAK RPLP0 PSPC1 DNAJB1 EIF4G2 HAUS6 TOP2A SRSF1 AMOTL1 TCHP SRSF6 U2SURP NUP35 EPS15 HNRNPR TJP1 FLNB CPSF6 EEF2 WBP11 SNW1 LARP1 CALD1 RBM10 NONO RPSA HMMR TP53BP1 RPL23A ZC3H15 RBBP6 DDX39B DIAPH3 TJP2

Column: EMBR-22-e51902-s005.xlsx-Cellular_compartment-Gene_Name
Caption: high‐confidence AURKA interactors based on their “biological process” and “cellular compartment” (Fig 2B; Dataset **EV3**)  Dataset EV3  Click here for additional data file
Genes (389): HNRNPR CHMP2B MGA THRAP3 CENPF HIVEP1 GNL2 HNRNPA3 CACTIN TASOR H1-4 MED1 FTSJ3 RRS1 CSTF2 TP53BP2 OFD1 SFSWAP KIDINS220 DIDO1 TPX2 SERBP1 AURKA UPF3B ZNF830 GPRASP2 HNRNPA1 CKAP4 ANKRD17 ZNF638 MYBL2 FUS EEF2 CTTN SRSF1 XAB2 SCAPER ACIN1 TMPO USP10 SART1 HSPA1A TPR DNAJB1 NSD1 UTP3 GON4L GEMIN5 UTP14A CEP128 TAF15 HNRNPK PES1 ZC3H11A TAF9 NOC3L G3BP1 LARP1 RBM27 PCBP2 NONO DDX21 CKAP5 LEMD3 VIM SECISBP2 EWSR1 ZC3H14 SPICE1 SEC16A PPP6R1 HSP90AB1 TAF1 CCP110 FNBP4 RBM25 MIA3 EMD MPHOSPH9 YAP1 EPS15L1 NUMBL RRP1B PPP6R2 FLNB PEX14 CEP43 EPB41L2 NOP58 SYNCRIP NEK1 KMT2A ZBTB33 HNRNPA2B1 RANBP3 MKI67 HBS1L CCSER2 CEP97 PLEKHA5 EIF4ENIF1 TFIP11 DSC2 ATXN2 EEF1A1 GAPVD1 MDC1 PKP4 LMO7 NAV1 STAU1 DNTTIP2 NUP153 SNRPA1 CSDE1 PCF11 PCBP1 NUP214 HNRNPDL WBP11 CEP63 CNTRL HMMR MAP4 CRKL LARP4B PCM1 CAMSAP2 LARP1B AAK1 MAP7D3 TP53BP1 SPEN AFTPH EDC4 CCDC50 HSPA8 PPFIBP1 HNRNPM NCOA6 ANKHD1 RBM17 NUP98 SON NASP CKAP2 CDC5L SPAG9 SRSF6 GLE1 UBAP2L CLINT1 SRRM2 TOP2A CEP55 RAPH1 LUC7L3 RANGAP1 CPSF6 EIF4G1 WAPL TCERG1 GTSE1 NPM1 CRK PEX5 WWOX ZNF318 NUP35 TCHP ALB ALMS1 PPP1R10 NPAT LRRC59 MAP1A SF3A1 NUMB MAP1B RPLP2 KHSRP TJP2 NUMA1 HNRNPU UTRN TDRD3 UNK NKAP IGF2BP2 JMJD1C RACGAP1 RGPD5 YBX1 PUM1 APBB1 EPB41 AKAP1 SUGP2 AFDN BCOR TAF7 AMOTL1 RPL4 CASP8AP2 SLC3A2 CEBPZ NOL8 FAM193B MTDH DDX17 TOX4 RAI14 YLPM1 LTV1 PNN RPLP0 FIP1L1 RSRC1 RPS18 SFPQ CEP131 DACH1 AMOT SAFB2 DLG1 SMG7 PRRC2A NSFL1C HAUS6 FUBP3 IST1 CEP192 CSPP1 KIAA0586 ANKLE2 U2SURP DDX39B MAGI1 RPRD2 LUZP1 COIL CHD7 PCNP FLNA TRIM28 MAP7 CHD4 RANBP2 KMT2D ARID3B CEP152 CAPRIN1 SRSF7 EBNA1BP2 VCPIP1 SNRNP70 SRP68 MAP7D2 CALD1 G3BP2 UBN2 EPS15 BCLAF1 GIGYF2 SF3B1 RPSA TUBB BLM DCP1A AURKB ABLIM1 NFRKB ILF3 IK FUBP1 UPF1 SNX9 BRD4 NOP56 RPS25 CCDC124 SRRM1 SPAG5 SCML2 NOP14 CLASP1 SRSF3 IGF2BP1 APC RBM14 CEP170 TCOF1 TUBA1A ECD TJP1 RPS20 SH3D19 XRCC5 MRTFB CGN DIAPH3 ERC1 RRBP1 AHCTF1 UBAP2 NAP1L4 PRRC2C DBN1 PCNT SF3B2 LARP4 ITPRID2 NUCLEOLIN BAZ1B EIF5 BAZ2A KTN1 AHNAK SNAP23 CDK12 LIN54 SCAF1 RPS3A RPL14 RNPS1 PSPC1 RBM10 RIF1 LIMA1 CBL SAP30BP NAT10 PACSIN2 ADAR MYH9 CHD8 CCDC47 RBBP6 ATXN2L RBM6 SURF6 ZC3H15 CD2AP MATR3 KIAA1217 BOD1L1 EIF3G FKBP3 DST DDX46 HNRNPL MTUS1 CEP350 CNTROB GOLGB1 NUFIP2 SNW1 CTNND1 POLDIP3 EIF3A NELFE SKA3 GATAD2A RUVBL1 EDC3 NUP50 ERBIN NACA ESF1 CNOT12 HNRNPH1 YWHAZ EPB41L3 HCFC1 RPL23A CHMP5 PPP1R13B PYM1 EIF4G2 PPP6R3 FXR1 TUBA1C CCDC15 TNRC6A TADA3 RPL19 PEAK1 RPS17 SRSF11
